Gene lists read by software from the paper's tables and supplementary files (Rummagene). Names were converted to human gene symbols, whatever the organism studied; row order is not kept.

Genes (138): CKB, NDRG2, CCNB1, ASB1, CDKN2C, EEF1D, CBLC, STK10, EXT2, FMR1NB, CDK2, HCFC2, PDPK1, TUBB, PDGFRL, PBX1, PKNOX1, PPP2CB, STUB1, EZH2, TLX2, GTF2H1, SERPINB5, TBK1, PYGO2, RING1, MTERF1, TRAF2, NFYA, DR1, CWC27, XYLB, SUPT4H1, FOXR2, MEF2A, PQBP1, CCND1, ANXA11, MECP2, NLK, ZFP36L1, KIT, ZNF449, XBP1, INPP1, HEYL, MSN, RAD23B, BAD, PATZ1, TBX5, C1orf216, ZNF444, HORMAD1, TXN2, SMARCE1, TPM1, CDK18, CNOT9, USH1C, IFI16, TGIF1, STAP1, DLX1, CTNNA2, KLK3, MAFG, HSFY1, KIF9, NME5, NFE2L2, PRDM4, BIRC5, ELK1, PRKCH, CHEK2, FOXA3, STAT4, BAG3, HEXIM1, DPF2, VEGFB, STMN1, CDK16, HOXB6, SMAD2, SLC25A6, JUNB, HSPA1A, LRRFIP2, UBE2V1, RAC2, HRH2, CCDC33, PTPN20, GMEB1, PLD2, HMGB2, BIRC7, RPL32, EZR, TBX6, PAPSS2, TP53, SCFD1, AK2, CBFA2T3, HBG1, MAX, KLF12, ZNF169, DSTYK, ZBTB7B, HNF1B, FEN1, STAT5A, DLX3, NR1I2, MEOX2, IMPA1, SCAND1, SLCO6A1, IRF4, MUTYH, WAS, CASP7, CREB5, PHIP, STK38L, GTF2A2, CDC25A, MLANA, PSME2, BTG3, ACVR2A, FAF1, TTF2, CEP55
Column: oncotarget-09-30539-s003.docx-0-Protein
Caption: than 5 and were therefore considered to have a potential diagnostic value for melanoma (**Supplementary Table 1.2**)

Genes (137): SMAD2, TXN2, TRAF2, KLK3, HSPA1A, STUB1, NFYA, HRH2, SUPT4H1, KLF12, TBX6, MEOX2, SLC25A6, NLK, HCFC2, TBK1, PKNOX1, GTF2H1, JUNB, FAF1, TGIF1, STK38L, MAFG, NME5, ASB1, SCAND1, IRF4, MUTYH, CEP55, RAC2, BTG3, HBG1, MLANA, MTERF1, HOXB6, ZBTB7B, FOXA3, C1orf216, PTPN20, ZNF169, UBE2V1, TUBB, IMPA1, STAT4, DSTYK, CREB5, CDC25A, GTF2A2, MEF2A, CHEK2, PHIP, ZNF444, RAD23B, MAX, NDRG2, IFI16, CDK18, ZFP36L1, PSME2, INPP1, PQBP1, MAPK8, TP53, FEN1, AK2, STK10, XYLB, BAD, PATZ1, DLX1, PDGFRL, CTNNA2, PPP2CB, FMR1NB, XBP1, TBX5, MECP2, DPF2, ANXA11, EZR, CCDC33, DR1, PYGO2, BIRC7, VEGFB, EEF1D, KIF9, RING1, HEXIM1, BAG3, CDKN2C, EXT2, STAP1, CBLC, BIRC5, CNOT9, SLCO6A1, TTF2, HORMAD1, HSFY1, EZH2, FOXR2, CBFA2T3, CDK2, SCFD1, PAPSS2, SERPINB5, GMEB1, LRRFIP2, TPM1, ZNF449, KIT, DLX3, PDPK1, CKB, PRDM4, RPL32, HMGB2, CCND1, ACVR2A, USH1C, PLD2, HNF1B, ELK1, STMN1, NFE2L2, HEYL, WAS, TLX2, SMARCE1, CASP7, PRKCH, PBX1, STAT5A, CCNB1, NR1I2, MSN
Column: oncotarget-09-30539-s004.docx-0-Unnamed_2
Caption: a detailed table containing a short protein description and interaction scores is summarised in **Supplementary Table 1.3**

Genes (81): FOXA3, DPF2, CASP7, HSPA1A, CCND1, HBG1, NDRG2, CKB, NFYA, EZR, RAD23B, PAPSS2, PTPN20, MLANA, MECP2, GTF2A2, STAT4, TBX6, IMPA1, GTF2H1, AK2, TBK1, BAG3, MAPK8, GMEB1, NLK, CDKN2C, EEF1D, DR1, PBX1, IFI16, DLX1, FAF1, CEP55, IRF4, VEGFB, CHEK2, PLD2, NR1I2, TUBB, MEF2A, TP53, EZH2, MSN, TBX5, CDC25A, FEN1, CDK2, CTNNA2, HSFY1, TTF2, HEXIM1, RPL32, JUNB, HMGB2, NFE2L2, UBE2V1, RING1, CCDC33, CCNB1, PDPK1, MUTYH, TRAF2, TGIF1, KIT, PRKCH, TPM1, SERPINB5, BIRC5, SMAD2, SMARCE1, CDK16, STK38L, SLC25A6, MAX, STAT5A, STMN1, KLK3, CREB5, CDK18, PKNOX1
Column: oncotarget-09-30539-s009.docx-0-node1
Caption: a short protein description and interaction scores is summarised in Supplementary Table 1.3 and **Supplementary Table 2.5**

Genes (71): MAX, NDRG2, STUB1, TGIF1, STAT4, TBX5, RAD23B, HSFY1, TPM1, CBFA2T3, TP53, CREB5, BAD, DLX3, CDK2, EZH2, BIRC5, HORMAD1, GTF2H1, MSN, CDKN2C, CBLC, DLX1, CCND1, TRAF2, RPL32, TUBB, TBX6, ASB1, JUNB, KLK3, PATZ1, BIRC7, PSME2, CCNB1, NME5, ZFP36L1, PDPK1, TTF2, NR1I2, HMGB2, UBE2V1, SMARCE1, NFYA, EZR, HNF1B, MAPK8, SUPT4H1, CDK16, STAP1, PPP2CB, CDC25A, SMAD2, HOXB6, PKNOX1, PRKCH, DSTYK, INPP1, CASP7, RAC2, MEF2A, BAG3, STAT5A, XBP1, MEOX2, FOXA3, ACVR2A, KIT, ELK1, FEN1, MAFG
Column: oncotarget-09-30539-s009.docx-0-node2
Caption: a short protein description and interaction scores is summarised in Supplementary Table 1.3 and **Supplementary Table 2.5**

Paper: PMC6078131
